Paper: PMC7109255
Gene lists read by software from the paper's tables and supplementary files (Rummagene). Names were converted to human gene symbols, whatever the organism studied; row order is not kept.

Column: fimmu-11-00421.nxml--Target_genes
Caption: Indeed, cerebral hypoxic/ischemic stress regulates miRNA expression and significantly affects neuronal functions and survival (**Table 1**)  Hypoxia/ischemia–induced miRNA changes in the brain with defined targetsHSP70LAMP2PUMAMCL1HOXA5KLF4RELNGRNP1ISCU1/2KDM1BPAX6BCL2SOCS3HERP2SNCABCL2L11PDCD4FasLAPAF1AQP4G6PC3, ALDOA, CSTEAD1, MAPK14, SERP1TP53INP1FLAPHGTD-PTLR4ACVR2BVEGF, EGR2CDC25A, CCND1, CDK6NTRCaspase 3CD86, CXCL8, HMGB1
Genes (23): ACVR2B, ALOX5AP, APAF1, AQP4, BBC3, BCL2, BCL2L11, FAM162A, HEY1, HOXA5, HSPA1A, KDM1B, KLF4, LAMP2, MCL1, NTSR1, PAX6, PDCD4, RELN, SNCA, SOCS3, TLR4, TP53INP1
